Paper: PMC12163011
Source: Rummagene, which extracts columns of genes from supplementary tables. Genes are given as human symbols even where the study used another organism, and not in the table's order.

Column: DataSheet1.docx-1-Gene_name
Genes (42): ABCA6 AKAP7 ARID1A BAX BRCA2 CBR3 CDC42EP1 CEBPA COL5A3 CYP1B1 DHFR EPHA3 F2RL2 FCAMR FH GATA3 GOLGA6L6 IKBKE KANK3 KIF6 LCE4A M6PR MEF2B MUC6 NEFH NRP2 PAK3 PIK3CA PRDM1 QKI RGPD3 RPTN SEMA3C SLC28A3 SMARCA4 SRBD1 SVIL THAP3 TRIM48 UBE4A WDTC1 ZNF479

Column: DataSheet1.docx-1-Gene_name_1
Genes (43): ABCB1 AKR1C2 ARID1B BCL2 BRD3 CCN6 CDC7 CENPH CREBBP CYP21A2 DHX8 EPHA5 FAM174B FCGBP FKBP9 GATA4 GOT1L1 HMGXB4 IKZF1 KAT6A KIT LGALS9B MAGI2 MEN1 MUTYH NF1 NSD1 PALB2 PIK3CB PREX2 RAC1 RGS12 RPTOR SEMA5B SLC29A1 SMARCB1 SRC SYK THAP5 TRIM51 UBR5 ZNF516 ZNG1F

Column: DataSheet1.docx-1-Gene_name_2
Genes (42): ABCC11 ADGRA2 AKT1 ARID2 BCL2L1 BRD4 CDC73 CEP162 CRKL CYP2C19 DICER1 EPHA7 FAM186A FCGR3A FLCN GATA6 HNF1A IL7R KAT6B KLF4 LIG1 MAN1B1 MET MVK NF2 NTRK1 PIK3CG PRKAR1A PRKN RAD50 RHPN2 RRM1 SELENOP SLC2A5 SMO SRD5A2 TAF1 TMBIM4 TRMT10C UGT1A1 WT1 ZNF527

Column: DataSheet1.docx-1-Gene_name_3
Genes (43): ABCC2 AKT2 ART5 BCL2L11 BRIP1 CCKBR CDCP2 CEP164 CRLF2 CYP2C8 EPHB1 FCRLA FLT1 GCNT2 GRIK2 HNRNPL INHBA KCNB2 KLHL6 LIMCH1 MAP2K1 MITF MYB NFE2L2 NTRK2 PAX5 PIK3R1 PRKCH RAD51 RIC8A RSBN1L SERPINA10 SLC35F5 SNCAIP SRGAP3 TAF1B TENT5C TMEM106B TRRAP UHRF1 UTP25 XPC ZNF605

Column: DataSheet1.docx-1-Gene_name_4
Genes (43): ABCC4 AKT3 ASPM BCL2L2 BTG1 CCND1 CDH1 CHD2 CROCC CYP2D6 DLEC1 ERBB2 FGF10 FLT3 GARIN5B GGH GRIN2A HRAS INPP4B KCNJ5 KMT2A LMAN1 MAP2K2 MLH1 MYC NFKBIA NTRK3 PBRM1 PIK3R2 PRKCI RAF1 RICTOR RUNX1 SETBP1 SLC35G2 SNX13 SRPRA TBC1D23 TMEM37 TSC1 ULK4 XPO1 ZNF703

Column: DataSheet1.docx-1-Gene_name_5
Genes (43): ABCF1 ALK ASXL1 BCL6 BTK CCND2 CDH5 CHD4 CSF1R CYP3A4 DNMT3A ERBB3 FANCA FGF14 FLT4 GGT1 GRM3 HSD3B1 IRF2 KDM5A KMT2C LMO1 MAP2K4 MLLT3 MYCL NFXL1 NUP155 PCDH12 PIP4K2A PRKDC RALY RIN3 RUNX1T1 SETD2 SLC36A2 SOCS1 SRSF2 TBK1 TMEM60 TSC2 UMPS XRCC1 ZNF717

Column: DataSheet1.docx-1-Gene_name_6
Genes (42): ABCG2 AMER1 ATM BCL6B CCND3 CDK12 CHEK1 CSMD3 CYP3A5 DOT1L EMSY ERBB4 FANCC FGF19 FMN2 GID4 GSK3B HSP90AA1 IRF4 KDM5C KMT2D MAP3K1 MPL MYCN NIPBL NUP93 PDCD1LG2 PKD1L2 PRKRA RANBP2 RNF145 SCAI SF3B1 SLC3A2 SOD2 SSTR4 TBX3 TMEM97 TSHR UPF3A XRCC2 ZNF776

Column: DataSheet1.docx-1-Gene_name_7
Genes (42): ABL1 ANK2 ATR BCOR CCNE1 CDK4 CEP20 CHEK2 CTCF CYP4B1 DPYD ERCC1 FANCD2 FGF23 GLI1 GSTM5 HSPA8 IRS2 KDM6A KPNA2 MCCC2 MRE11 MYD88 NKX2-1 OPRK1 PDE11A PLCG2 PROSER3 RARA RNF213 SCYL2 SH3GL1 SLC6A18 SOX10 ST18 SZRD1 TCERG1 TNFAIP3 TTK USP35 XYLT2 ZNF814

Column: DataSheet1.docx-1-Gene_name_8
Genes (42): ABL2 ANKRD36 ATRX BCORL1 BICRA C21orf58 CCR5 CDK6 CIC CTNNA1 DAXX DYNC2H1 ERCC2 FANCE FGF3 FOXL2 GSTO1 HTR1E ISX KDR KRAS MCHR2 MSH2 MYL1 NOTCH1 OR11H4 PDE7A PMS2 PRPF19 RB1 RNF43 SDHA SI SLCO1B3 SOX11 STAG2 TEAD2 TNFAIP6 TTLL10 USP36 ZBTB2 ZNF844

Column: DataSheet1.docx-1-Gene_name_9
Genes (41): ACTR3B ANO10 AURKA BCR C22orf31 CD274 CDK8 CLASP1 CTNNB1 DCP1B EBPL ERG FANCF FGF4 FOXP1 GNA11 GSTP1 IDH1 ITPA KEAP1 KRT15 LRP1B MCL1 MSH3 MYOM1 NOTCH2 OR2B11 PDGFRA POLD1 PRSS8 RBM10 ROCK1 SDHB SIK2 SLIT2 SOX2 STAT3 TNFRSF14 TVP23A VEGFA ZFP37

Column: DataSheet1.docx-1-Gene_name_10
Genes (42): ACVR1B APC AURKB BEND5 C8orf34 CD3G CDKN1A CLDN16 CUL3 DDHD1 EGFR ERRFI1 FANCG FGF6 FRS2 GNA13 H3-3A IDH2 JAK1 KEL KRT4 LRP2 MCMDC2 MSH6 NBEA NOTCH3 OR52D1 PDGFRB POLE PRX RBM27 ROS1 SDHC SKIDA1 SLK SOX9 STAT4 TERT TOMM70 TXNDC2 VEZT ZFR2

Column: DataSheet1.docx-1-Gene_name_11
Genes (41): ADAMTS10 AR AXIN1 BLM CARD11 CD79A CDKN1B CLIP1 CUZD1 DDR2 EHBP1 ESR1 FANCL FGFR1 FUBP1 GARRE1 GNAQ HAVCR1 IFI27 JAK2 LTA MDM2 MTHFR NBN NPM1 OR5K4 PDK1 POLI PTCH1 RBM5 RP1L1 SDHD SLAMF1 SLX4 SPATA3 STK11 TET2 TOP1 TYMS VHL ZNF217

Column: DataSheet1.docx-1-Gene_name_12
Genes (41): ADNP ARAF AXL BMPR2 CASP5 CD79B CDKN2A CLOCK CYB5R4 DDX11 ELFN1 ESR2 FAS FGFR2 GABRA6 GNAS HGF IFITM3 JAK3 LURAP1L MDM4 MINAR1 MTOR NCOA3 NQO1 OR6C76 PHGR1 POTEC PTEN RET RPL8 SEC31A SLC11A2 SMAD2 SPEN STMN1 TFAM TOP2A U2AF1 VIT ZNF365

Column: DataSheet1.docx-1-Gene_name_13
Genes (41): AGAP9 ARFRP1 BAP1 BRAF CBFB CDA CDKN2B CNDP1 CRACD CYLD DDX23 EP300 ESRRA FAT1 FGFR3 GATA1 GNLY HIF1A IGF1R JPH4 LYN MED12 MUC2 NCOA6 NR1H2 OR8I2 PIK3C2B PPP2R1A PTGS2 RETNLB RPS12 SELE SLC19A1 SMAD3 SPOP SUFU TGFBR2 TP53 UBA7 WDR37 ZNF429

Column: DataSheet1.docx-1-Gene_name_14
Genes (42): AHNAK ARHGAP5 BARD1 BRCA1 CBL CDC27 CDKN2C CFAP251 COBLL1 CYP19A1 DEFB126 EPCAM EZH2 FBXW7 FGFR4 GATA2 GOLGA6L4 H3C2 IGF2 JUN KIF25 LCE1F LZTR1 MED13 MUC4 NCOR2 NRAS ORAI1 PIK3C3 PPP6C PTPN11 RFX3 RPS9 SELPLG SLC22A2 SMAD4 SPTA1 SULT1A1 THAP2 TPMT UBE3C ZNF462

Column: Table1.xlsx-SNV-Hugo_Symbol
Genes (391): ABCA6 ABL1 ABL2 ACVR1B ADNP AHNAK AKAP7 AKT1 AKT2 AKT3 ALK AMER1 ANK2 ANKRD36 APC AR ARAF ARHGAP5 ARID1A ARID1B ARID2 ASXL1 ATM ATR ATRX AURKA AURKB AXIN1 AXL BAP1 BARD1 BAX BCL2 BCL2L1 BCL6 BCOR BCORL1 BCR BEND5 BICRA BLM BMPR2 BRAF BRCA1 BRCA2 BRD3 BRD4 BRIP1 BTK CARD11 CASP5 CBL CCKBR CCN6 CCND1 CCND2 CCND3 CCNE1 CCR5 CDC42EP1 CDC73 CDH1 CDH5 CDK12 CDK4 CDK6 CDK8 CDKN2A CDKN2B CENPH CEP162 CHD2 CHD4 CHEK1 CHEK2 CIC CLASP1 CLDN16 CLOCK CREBBP CRKL CRLF2 CROCC CSF1R CSMD3 CTCF CTNNA1 CTNNB1 CUL3 CYLD CYP2C8 CYP2D6 DAXX DCP1B DDR2 DHX8 DICER1 DNMT3A DOT1L DPYD EGFR EHBP1 EMSY EP300 EPHA3 EPHA5 EPHA7 EPHB1 ERBB2 ERBB3 ERBB4 ERCC1 ERG ERRFI1 ESR1 EZH2 F2RL2 FANCA FANCC FANCD2 FANCE FANCF FANCG FANCL FAS FAT1 FBXW7 FCGR3A FGF10 FGF14 FGF23 FGF6 FGFR1 FGFR2 FGFR3 FGFR4 FH FLCN FLT1 FLT3 FLT4 FMN2 FOXL2 FOXP1 FRS2 FUBP1 GABRA6 GARRE1 GATA2 GATA3 GATA4 GATA6 GLI1 GNA11 GNAQ GNAS GRIK2 GRIN2A GRM3 GSK3B GSTO1 H3-3A H3C2 HGF HLA-DQA1 HNF1A HRAS HSD3B1 HSP90AA1 IDH1 IDH2 IFI27 IFITM3 IGF1R IKBKE IKZF1 IL7R INHBA INPP4B IRF2 IRS2 ISX JAK1 JAK2 JAK3 JPH4 JUN KAT6A KCNB2 KCNJ5 KDM5A KDM5C KDM6A KDR KEAP1 KEL KIT KLHL6 KMT2A KMT2C KMT2D KRAS KRT4 KRTAP4-7 LCE1F LCE4A LIMCH1 LORICRIN LRP1B LYN LZTR1 MAGI2 MAP2K1 MAP2K2 MAP2K4 MAP3K1 MDM2 MDM4 MED12 MED13 MEN1 MET MINAR1 MITF MLH1 MPL MRE11 MSH2 MSH3 MSH6 MTOR MUC4 MUTYH MYC MYCL MYCN NBEA NBN NCOA3 NCOR2 NEFH NF1 NF2 NFE2L2 NFXL1 NIPBL NOTCH1 NOTCH2 NOTCH3 NPM1 NR1H2 NRAS NSD1 NTRK1 NTRK2 NTRK3 NUP93 OPRK1 OR2B11 OR52D1 OR8I2 PALB2 PAX5 PBRM1 PDGFRA PDGFRB PDK1 PHGR1 PIK3C2B PIK3CA PIK3CB PIK3CG PIK3R1 PLCG2 PMS2 POLE POTEC PPP2R1A PRDM1 PREX2 PRKAR1A PRKDC PRKN PRSS8 PTCH1 PTEN PTPN11 QKI RAD50 RAD51C RAD51D RAF1 RANBP2 RB1 RBM5 RET RGPD3 RGS12 RHPN2 RIC8A RICTOR RNF213 RNF43 ROCK1 ROS1 RPS9 RPTN RSBN1L RUNX1 RUNX1T1 SDHA SDHB SDHD SERPINA10 SETBP1 SETD2 SF3B1 SI SLC22A2 SLC2A5 SLC35F5 SLC35G2 SLC3A2 SLIT2 SLX4 SMAD2 SMAD3 SMAD4 SMARCA4 SMARCB1 SMO SNCAIP SOX11 SOX9 SPATA3 SPEN SPOP SPTA1 SRC SRD5A2 SRPRA STAG2 STAT3 STAT4 STK11 SUFU SVIL SYK TAF1 TBC1D23 TBK1 TBX3 TCERG1 TEAD2 TENT5C TERT TET2 TGFBR2 TMEM37 TMEM60 TNFAIP3 TOP1 TOP2A TP53 TPMT TRIM51 TRMT10C TRRAP TSC1 TSC2 TSHR TTK TTLL10 U2AF1 UGT1A1 UGT1A7 USP36 VEGFA VEZT VHL VIT WDR37 WDTC1 XPO1 XRCC2 XYLT2 ZBTB2 ZFP37 ZNF217 ZNF429 ZNF776

Column: Table1.xlsx-CNV_SV-Gene
Genes (69): AKT1 AKT2 ALK AURKA AXL BCR CCND1 CCND2 CCND3 CCNE1 CD274 CDK12 CDK4 CDK6 CDK8 CRKL CUZD1 EGFR EP300 ERBB2 ERBB3 FGF19 FGF23 FGF3 FGF4 FGF6 FGFR1 FGFR2 FGFR3 FGFR4 FLT1 FLT3 FRS2 GATA4 GATA6 GNAQ GNAS GSTP1 IDH2 IGF1R JAK2 KDM5A KIT KRAS KRT15 LZTR1 MDM2 MET MYC MYCN MYD88 NOTCH1 NTRK1 PALB2 PDCD1LG2 PIK3CA PRKCI PTEN RAF1 RARA RET RICTOR RIPOR2 STAG1 TMBIM4 TOP2A VEGFA ZNF217 ZNF429
